Paper: PMC6345777
Source: Rummagene, which extracts columns of genes from supplementary tables. Genes are given as human symbols even where the study used another organism, and not in the table's order.

Column: 41598_2018_37174_MOESM2_ESM.xlsx-Kuenzi_et_al_Table_S1-PreyGene
Caption: files were merged and summarized in APOSTL’s interactive environment for analysis and visualization (Table **S1**)  Supplementary Table S1
Genes (707): SSH2 CCT3 MCU FARSB IGF2BP1 GEMIN4 CAD GBE1 ALG3 RPS24 HAT1 CAPZA2 PRPF8 RPS21 MCM6 PNP ME2 RPS8 PRDX4 DDX3X TOMM70 PLGRKT NPM1 DHX15 PIGK EEF1A1 RPLP1 NDUFS1 IPO4 SLC25A6 ARPC2 MYH11 GCDH DNAJA3 AIMP2 CORO1A HNRNPC CORO7 LDHB RPL17 DOCK2 HSPH1 RPS10 XRCC6 TUBA1C ADK RNH1 DYNC1I2 SLC43A3 ELP3 KRT1 LCP1 RPL10 SRP14 EIF6 NUP37 ACTR2 TOMM22 PGK1 MSH6 FBXO22 G6PD AARS1 ARF4 DDX21 TM9SF3 ALDOC VDAC2 TIMM50 HLA-B MCM5 PABPC1 HNRNPH3 THOC2 SEC23B LYAR EEF2 GNB2 GNAI3 NQO1 MYO9B RPN2 FAM120A MAT2A TPI1 PRKCQ RPL8 VCP ARPC1B RPS25 TTC27 PAICS MYL12A FDFT1 RHOG ATP5F1B MYCBP2 ATP5F1C DDX39B MAPK9 RPL10A GLUD1 PDCD6 RPL24 CPSF6 RPL38 RNMT RHOA SNRNP200 ABCF2 TUBAL3 DLAT RPSA HK2 ATP5MF TOP2A TUFM RPS2 DNAJB6 HACL2 EIF4A3 SMC1A SPTAN1 ELAVL1 DHCR7 ATIC DDX39A UNC93B1 FABP5 GEMIN5 PRDX1 RAC2 IQGAP1 NONO DHX30 TBC1D15 SFPQ HDAC2 HDAC1 PPA1 PSMA7 TRA2B EEF1D ITGB2 SUPT16H GART RPL9 HLA-C HSP90B1 STT3A CERS2 RPL6 PDIA3 RHOT2 GNB1 IPO7 EIF3I ALG1 ALDOA HACD3 RUVBL1 NAA15 MLEC MYH14 SMC4 SLC25A10 TWF2 TMEM165 SERPINB10 GCN1 CIAO1 LRPPRC RAB14 SSB EFTUD2 CDIPT CUL3 NAP1L4 ARF1 SEC13 MYL6 MAD2L1 TUBA1A SEC61A1 RFTN1 TOP1 NUP160 PPP1CA ARHGDIB ACTA1 ARPC5 MYH9 TKT DDB1 EIF3L ACTR1A SEH1L TRIP13 PSMB6 RAB7A TARDBP ARPC1A RPL23 AGL NQO2 MYO19 SYNCRIP EPRS1 IQGAP2 DDX50 ADD3 KIF11 CAP1 DDX1 M6PR MAGT1 IMPDH2 KHSRP KRT2 EIF3B LYN MYO1B RARS1 NUP205 ATP6V0A2 DDX18 RPL7 SHMT2 UGGT1 UBR4 NUP93 CPT1A RPL35 MACF1 TUBA4A RPS6KA3 RAB5C CALR KRT16 EEF1B2 SRPK1 ACSL4 NDUFA10 PSMC3 HSP90AA1 OSBPL8 RCC2 RBBP4 ILF3 SAMM50 CLIC1 RPL28 ACTG1 HSPA9 TM9SF2 DLST TRIM28 CCT7 PGD GRK2 RBBP7 RPS19 EIF2S1 ARHGAP9 RCC1 DARS1 CTPS1 RPS14 RPS20 ARPC3 MYO1G PSMD1 DCTN4 HNRNPH2 MCM3 KTN1 HADHA HNRNPM PSMB2 GSK3A MDH2 CAPZA1 PRMT1 SLC1A5 NUMA1 DIAPH1 RPLP0 PSMB3 PRKCD RPS15A KRT14 KRT9 PSMD6 PTBP1 CORO1C STOM HK3 COPB1 FLII TARS1 CSDE1 PSMB1 CUL1 HNRNPK CCT2 HMGCS1 NCLN LAS1L ABCB10 RPL18A TUBGCP3 ATP5PO ATP6V0A1 IPO5 HNRNPL RPS16 LSP1 SF3B1 RAN TBL3 RPL12 RPL7A SHCBP1 SQSTM1 YWHAZ PRKCB TOP2B FKBP4 RPS23 RPL27A FARSA ATP1A1 DDX17 KRT8 RPS11 RO60 LBR SLC16A3 PPIB SSBP1 TNIK NOL6 MIF SSR4 ACLY HNRNPH1 PSMC2 DDOST TCP1 HNRNPA3 RPL30 ELP1 DUT KRT19 TRRAP HMGB1 PTPN6 CYFIP2 ATP2A2 MPO TCIRG1 GSK3B SRP9 PTGES3 RAB2A VAT1 TAP2 TPM4 TRAP1 VAV1 ATP5MG HNRNPA2B1 TOMM40 MYADM GYS1 DGKZ ANPEP GSN NUCLEOLIN LMAN1 HSP90AB1 HNRNPD DDX41 PRMT5 RPL32 MCM4 TECR NUP155 SCAMP3 ERO1A PDIA6 EIF3M RPL19 KARS1 TRIM59 PMS2 ARHGEF1 SND1 RPL5 DHCR24 SMC3 HNRNPUL1 LMAN2 PSMA4 SLC7A5 MOGS ARCN1 RPS13 IARS1 CAPN1 SLC2A1 LPCAT3 PARP1 ARL1 MYO5A NDUFS2 MAP4K4 P4HB HDAC6 UQCRC2 KRT5 CDK9 RPL4 ATAD3B ARHGEF2 GPI USP14 RPL27 PSMC6 ASNS SNRPD3 RPL26 CYB5R3 NNT PDCD6IP ACTB EEF1G PA2G4 POTEF MT-CO2 PPIA RPL23A RAB1B SMC2 MNDA RPL13 FERMT3 FASN XRCC5 SMCHD1 RPS7 PRKDC TMEM43 RPL11 HNRNPU PSMD2 HNRNPUL2 SRPRA CAPZB HSPA8 VDAC1 FXR1 RACK1 TRAM1 CPSF1 CCNT1 MCM2 AFG3L2 POLD1 KIF5B PDHA1 ECH1 CSNK2A1 HDAC10 CNDP2 ACTN4 ELMO1 RAP1A CDC37 RPS18 ATP1B3 SUN2 PLAUR HNRNPA1 MYO5C PIGU LDHA CSNK2A2 ARPC4 PIGT POTEJ ENO1 TIMM44 IGF2BP3 RPL18 CSE1L EZR MYH10 AGK RAB1A DNAJA2 ACTR3 COLGALT1 GRWD1 TCERG1 RPL15 FBXO46 LSS HSPA5 PTDSS1 FLNA TMEM33 NAT10 ATP5PB NAP1L1 CALCOCO2 GTF3C5 TFRC RPL31 SPCS2 RPL14 RPN1 EIF4A1 ABCE1 RPS3A RPS6 CFL1 STRAP APEH PRDX6 DNAJA1 MCM7 NUP210 ITGAL RPL3 SLC27A2 PHB1 CAT TMED10 PSPC1 NUP188 RPL37A EIF3E KRT6C NDUFS7 NSUN2 CCT5 TUBB EIF3C RAB10 WDR1 UNC13D DYNC1H1 SACM1L AGPAT5 P4HA1 DLD RUVBL2 TPM3 EIF3A WARS1 HSPD1 HNRNPF RPS4X KEAP1 PDHB FBL RRBP1 RPL13A STT3B MYO1F TPR PYGL TM9SF4 HPRT1 GANAB RPTOR NACA MTHFD1 TMED9 CANX RPL22 AGPS PHB2 ACACA HADHB RAB2B ARHGDIA ARAF NOMO1 RBMX HSPA4 LPCAT2 PPP6C PKM EIF3H CNBP COPB2 PRPF19 CAND1 XPOT VARS1 CCT8 ERP29 RAB8A DYNC1LI1 PDE12 GSTP1 XPO1 NARS1 SEC23A LGALS8 YBX1 GHITM BRIX1 SLC25A3 STK10 CCT6A SURF4 MSN DHX9 EIF3D NUDC ACTL6A EPX RFT1 PSMA6 GAPDH PRG2 PGAM1 AHCY MRPL37 UBA1 C1QBP PSMC5 RPS9 HNRNPR OPA1 UNC45A HYOU1 LRRC59 ACTBL2 KPNB1 MYO18A TAX1BP1 VDAC3 PSMC1 EIF2S3 MRPS9 TUBB4B ANXA1 LGALS9 PRKCSH VPS16 SNRPD1 KRT10 RPS3 PHGDH ATP2A3 RPS12 SLC2A3 CNOT1 HNRNPAB PSMD12 DBN1 HCLS1 SF3B3 GNAI2 ATP5F1A NCAPG UBA2 PCNA HSD17B4 SERBP1 DNAJC13 UPF1 IDH2 ATAD3A LARS1 DDX5 HSPA1L PGAM5 YARS1 RRM1 MGST1 AIFM1 PFN1 ESYT1 COPA ACTN1 TLN1 MDN1 RPS27 PLEC SEC24C H4C1 RPS27A SPTBN1 PSMD3 STOML2 PIGS CLTC PDHX FLNB SLC25A5 RPS5 CCT4
